Paper: PMC7668614 (part 1 of 7)
Gene lists read by software from the paper's tables and supplementary files (Rummagene). Names were converted to human gene symbols, whatever the organism studied; row order is not kept.

Column: pone.0242384.s074.xlsx-S17-Lu-231-to-1oT-231_Up_DN-Gene_Symbol
Caption: Comprehensive information for proteomics for all six metastatic cell lines that fall within ≤ -1.25 and ≥ 1.25 linear fold change range relative to the primary tumors.(XLSX)  Click here for additional data file
Genes (1398): AASDHPPT AATF ABCA3 ABCB11 ABCC5 ABCE1 ABCF1 ABHD3 ABT1 ACADVL ACAP3 ACO1 ACOT9 ACOX1 ACSF3 ACTN1 ACTR1B ACYP2 ADAMTS1 ADAT1 ADCK2 ADCY3 ADGRF5 ADGRG1 ADISSP ADK ADNP ADSL AEBP2 AFAP1 AFAP1L1 AGFG1 AGPAT3 AHCY AIMP2 AIP AK9 AKAP12 ALDH1A1 ALDH1L2 ALDH7A1 ALG5 ALG8 ALG9 ALKBH1 ALKBH2 ALKBH8 ALYREF AMOT AMOTL2 AMPD2 ANAPC10 ANAPC16 ANKRD40 ANKRD50 ANKRD54 ANKUB1 ANLN ANO8 ANP32A ANP32B ANXA6 APEH APEX2 APOBEC3B APOD APPL2 AQR ARAP3 ARGLU1 ARHGAP1 ARHGAP10 ARHGAP32 ARHGDIA ARHGEF1 ARHGEF17 ARHGEF26 ARL6IP6 ARMC6 ARNT ARNT2 ARPC1A ARSA ASB9 ASH2L ATAD2 ATAD3A ATAD5 ATIC ATM ATN1 ATXN3 AUP1 AURKA BACC1 BACH1 BAG1 BAG4 BANF1 BAZ1A BBC3 BCAM BCCIP BCL2L12 BLM BLMH BLTP1 BMS1 BOD1L1 BOP1 BRAT1 BRCA2 BRD1 BRD4 BRD8 BRF1 BRIX1 BRPF1 BRWD1 BTF3 BUD13 BYSL BZW2 C11orf68 C12orf75 C19orf53 C1orf174 C5orf24 CACNG6 CAD CADM1 CADM4 CALM2 CALML5 CAP1 CAPN15 CARHSP1 CASC3 CASP3 CASP4 CAVIN1 CAVIN3 CBFA2T2 CBFB CBL CBLL1 CBR3 CBX8 CC2D1A CCAR2 CCDC102A CCDC124 CCDC137 CCDC14 CCDC32 CCDC59 CCDC61 CCDC82 CCDC85C CCDC86 CCDC88C CCDC97 CCDC9B CCK CCN1 CCN2 CCNA2 CCNB1 CCNL1 CCNL2 CCT3 CCT4 CCT7 CCT8 CD40 CD74 CD99 CDC20 CDC26 CDC37 CDC42 CDC42EP1 CDC42SE2 CDC45 CDC5L CDC6 CDCA2 CDCA5 CDCA7L CDCA8 CDK20 CDK2AP2 CDK6 CDKAL1 CDKN2AIP CEBPZ CENPC CENPE CENPF CENPQ CENPU CEP135 CEP192 CEP72 CEP76 CFAP97 CGGBP1 CGREF1 CHAF1B CHAMP1 CHD1 CHD3 CHD6 CHEK1 CHERP CHLSN CHMP5 CHORDC1 CHSY1 CIAO2B CIAO3 CIP2A CIRBP CISD2 CKAP2 CKB CLCN3 CLNS1A CLP1 CLPB CLSPN CMPK1 CMSS1 CMTR1 CNBP CNN3 CNP CNPY4 CNRIP1 CNTROB COA1 COASY COL1A2 COMTD1 COPB1 COPS2 CORO1A COX5A COX7A2 COX7A2L COXFA4 CPSF3 CREBBP CRIP2 CRNKL1 CRTC3 CRYZL1 CSDE1 CSE1L CSK CSNK1A1 CSNK1E CSNK2A1 CST1 CSTF2T CT45A7 CTBP1 CTDSPL2 CTNNAL1 CTNNBL1 CTSC CTTNBP2 CTU1 CTU2 CUL2 CUL4A CUL5 CUL7 CUTA CWC15 CWC25 CWC27 CYB5R2 CYFIP2 CYLD DAP DAP3 DAXX DBN1 DCPS DCTD DCTPP1 DCUN1D5 DCXR DDAH2 DDB2 DDX10 DDX17 DDX19A DDX21 DDX24 DDX27 DDX39A DDX46 DDX47 DDX49 DDX50 DDX52 DEK DHFR DHPS DHRS11 DHRS2 DHX29 DHX33 DHX38 DHX40 DIAPH3 DIMT1 DIS3 DIS3L2 DLGAP5 DNAAF5 DNAJB14 DNAJC17 DNAJC3 DNAJC9 DNMT1 DNTTIP2 DOCK4 DPH5 DPP7 DPYD DPYSL5 DR1 DROSHA DSC1 DST DUS3L DUSP11 DUT DYNC2I1 EAPP EBNA1BP2 ECI2 ECSIT ECT2 EDF1 EED EEF1A2 EEF1B2 EEF1D EEF1E1 EHD1 EHMT2 EIF2A EIF2AK4 EIF2B3 EIF4A3 EIF5A EIPR1 ELAC2 ELL ELMO2 ELOA ELOF1 EML2 EML4 EML5 EN2 ENTR1 EOGT EPB41L2 EPHA3 EPN1 ERCC6L ERH ERI1 ERP44 ESCO1 ETS1 EVL EWSR1 EXOSC2 EXOSC5 EXOSC6 EXOSC7 EXOSC9 EZH2 FAF1 FAM107B FAM111A FAM111B FAM117B FAM168A FAM241A FAM32A FAM76B FANCD2 FANCI FAR1 FARP1 FARSA FAT1 FAU FBXL6 FBXO11 FBXO22 FBXO44 FBXW9 FCF1 FCHSD2 FEN1 FGD6 FHL1 FITM2 FKBP10 FKBP11 FKBP2 FKBP5 FLNC FLOT1 FOSL1 FOXK2 FOXM1 FRG1 FSD1 FTSJ3 G3BP2 GABPA GADD45GIP1 GAGE7 GALT GART GAS2L3 GAS7 GATAD2A GATD1 GCFC2 GEMIN4 GEMIN5 GET3 GET4 GFM2 GGA3 GGH GGT7 GHDC GIPC1 GLRX5 GMDS GMNN GMPS GNAI3 GNAS GNB1 GNG12 GNL1 GNL2 GNPAT GPALPP1 GPATCH11 GPR158 GRB2 GRID2 GRPEL1 GSDME GSTT2 GTF2A1 GTF2B GTF2E2 GTF2F1 GTF2F2 GTPBP4 GYG2 H1-0 H1-10 H1-2 H1-3 H1-4 H1-5 H2AX H2AZ1 H2BC26 H2BC5 H3-3A H3C15 H3C7 H4C1 HACL2 HAO2 HARS1 HAUS7 HDGFL3 HEATR6 HELLS HEXIM1 HINT2 HIRIP3 HJURP HK2 HLA-A HLA-DRA HLA-DRB5 HLTF HMBS HMGA1 HMGB1 HMGB2 HMGN1 HNMT HNRNPA0 HNRNPAB HNRNPD HNRNPH3 HNRNPK HNRNPM HOXB4 HPF1 HSP90AB1 HSPE1-MOB4 HTRA2 HYOU1 ICAM1 ICE2 IFI30 IFRD2 IFT54 IFT81 IGBP1 IGHMBP2 IGSF8 IK IL6R ILF2 ILKAP IMP4 IMPDH2 INCENP ING4 ING5 INIP INPP4B IPO4 IPO5 IQGAP3 ISCU ISOC1 ISY1-RAB43 ITFG2 ITGB3 ITGB8 IVD IVNS1ABP JAK2 JMJD1C JRK JUND KANSL3 KARS1 KAT7 KAT8 KBTBD4 KCNN4 KCTD5 KDM2A KDM4A KEAP1 KHDRBS3 KIAA1755 KIF18A KIF20A KIF22 KIF23 KIF2A KIF2C KIF4A KIF5A KIFC1 KLHL34 KLHL42 KMT2A KNTC1 KPNA1 KPNA2 KPNA3 KPNB1 KRI1 KRT13 KRT16 KYAT3 L1CAM LAMA4 LANCL2 LBHD1 LCMT2 LCOR LCP2 LDB1 LENG1 LGALS7 LIG1 LIMD2 LIN7C LLGL1 LRPPRC LRRC1 LRRC14B LRRC8C LSM12 LSM2 LSR LUC7L LZTS2 MACF1 MACIR MAD1L1 MAFF MAFG MAK16 MAML2 MAP3K11 MAPK1 MAPRE1 MASTL MAT2A MAT2B MBD3 MBNL3 MBOAT1 MCAM MCM10 MCM2 MCM3 MCM4 MCM5 MCM6 MCM7 MCOLN1 MCRIP1 MCRS1 MDH1 MEA1 MEAF6 MED13L MED19 MED24 MEN1 METTL14 METTL15 METTL17 METTL26 METTL3 MEX3D MFAP1 MGA MICALL1 MIEF1 MIS18A MIS18BP1 MKI67 MLANA MLPH MMP1 MMS19 MOB1A MOCS2 MOCS3 MOGS MORC2 MORC3 MORF4L1 MPP2 MRE11 MRGBP MRPL1 MRPL12 MRPL13 MRPL16 MRPL17 MRPL19 MRPL2 MRPL22 MRPL27 MRPL3 MRPL38 MRPL39 MRPL4 MRPL40 MRPL41 MRPL42 MRPL44 MRPL50 MRPL54 MRPL58 MRPL9 MRPS15 MRPS16 MRPS18A MRPS2 MRPS23 MRPS25 MRPS28 MRPS30 MRTFB MS4A14 MSANTD2 MSH2 MSH6 MSL1 MSRA MST1R MT1E MT2A MTA3 MTBP MTF1 MTFR1 MTMR10 MTMR2 MTO1 MUCL1 MXRA7 MYBL1 MYC MYEF2 MYH10 MYL12A MYO19 MYO1D NAA15 NAA25 NAA35 NAA50 NAF1 NAGA NAPG NAPRT NASP NAT14 NCAPD3 NCAPG2 NCAPH NCAPH2 NCBP2 NCEH1 NCF2 NDUFAB1 NDUFAF2 NDUFAF7 NDUFB9 NDUFV3 NEB NEDD4 NEIL2 NELFB NELFE NEO1 NES NET1 NEXN NF1 NFIB NFIX NFKB2 NFU1 NGDN NHP2 NIFK NIN NIPAL3 NKAPD1 NLE1 NLN NOC2L NOD1 NOG NOL10 NOL11 NOL12 NOL7 NOLC1 NOM1 NOMO2 NOP16 NOP2 NOP53 NOP9 NOPCHAP1 NOSIP NPAT NPM1 NPM3 NQO1 NR0B1 NR1H2 NR2F2 NRF1 NRGN NSA2 NSD1 NSD2 NSMCE3 NSMCE4A NSRP1 NUCLEOLIN NUDC NUDT15 NUDT21 NUDT3 NUMA1 NUP153 NUP50 NUP85 NUP93 NUSAP1 NXT1 OBI1 OR5AC2 OR6C65 OSBPL1A OTUD4 P3H3 PACSIN3 PAFAH1B2 PANK4 PANX1 PAPOLA PAPOLG PARD3 PARK7 PARP1 PATL1 PAXBP1 PBK PCBP1 PCCA PCCB PCF11 PCIF1 PCLAF PCLO PCNT PDE1C PDE4D PDLIM2 PDLIM3 PDZRN3 PEAK1 PES1 PEX19 PFDN6 PFN2 PGAM5 PHAX PHC2 PHF10 PHLDB1 PHLDB2 PHPT1 PIEZO1 PIGK PIGO PIKFYVE PIMREG PIN4 PINX1 PKM PKMYT1 PKN1 PLCH1 PLEKHG1 PLEKHO2 PLK1 PLPBP PLRG1 PLS1 PLXNA2 PLXNB3 PMS2 PNISR PNKD PNKP PNO1 POGLUT1 POGLUT3 POLA1 POLA2 POLD1 POLD2 POLD3 POLDIP3 POLE3 POLR1D POLR1E POLR1F POLR1G POLR2C POLR2E POLR2F POLR2I POLR3C POLR3G POLR3H POMK POP4 POU2F1 POU3F3 PPAN-P2RY11 PPIL2 PPM1G PPP1CA PPP1CC PPP1R14B PPP2CA PPP3CB PPP4R2 PPP4R3A PPP4R3B PPP6C PPT1 PPWD1 PRC1 PREX1 PRIM1 PRIM2 PRKAR1A PRKCZ PRKD3 PRMT1 PRMT2IP PRPF19 PRPF38B PRPF39 PRPSAP1 PRR3 PSIP1 PSMA1 PSMB9 PSMC2 PSMC3 PSMC6 PSMD2 PSMD8 PSME3 PSMG1 PSMG2 PTBP2 PTGR3 PTK7 PTMA PTMS PTPN2 PTX3 PUM2 PUM3 PUS3 PWP2 PWWP2A PYCR1 PYGO2 QSER1 R3HCC1 RAB11FIP1 RAB23 RAB38 RAB3A RAB43 RAB5IF RABL3 RAD18 RAD23A RANBP1 RANBP9 RANGAP1 RAPH1 RASA2 RASEF RB1 RBIS RBM14-RBM4 RBM17 RBM27 RBM38 RBM42 RBM4B RBM7 RCN2 RDX RECQL5 REXO1 REXO2 RFC1 RFC2 RFC3 RFC4 RFXAP RGL2 RGS10 RIC8A RIF1 RING1 RIOK1 RIOX2 RLIM RMI1 RNASEH1 RNASEH2A RNASEH2B RNASEH2C RNF169 RNF214 RNF25 RNGTT RNPS1 ROCK1 ROCK2 RP9 RPE RPF1 RPF2 RPL10A RPL26 RPL26L1 RPL29 RPL32 RPL35 RPL35A RPL36 RPL36AL RPL39 RPL7 RPL7L1 RPL9 RPLP0 RPLP1 RPLP2 RPP25L RPP30 RPP40 RPRD1B RPS10 RPS11 RPS13 RPS16 RPS17 RPS18 RPS19 RPS19BP1 RPS21 RPS25 RPS29 RPS3 RPS5 RRM1 RRM2 RRP1 RRP15 RRP1B RRP36 RRS1 RSF1 RSL1D1 RSL24D1 RSRC2 RTKN RTN4 RUVBL1 RUVBL2 RXRB S100A1 S100A7 S100A8 S100A9 S100B SAAL1 SACK1G SACS SAE1 SAMD1 SAP30L SARNP SARS2 SBNO1 SCAF4 SCFD1 SCO1 SDAD1 SDC1 SDHAF3 SEC16A SEH1L SELENOH SEMA4C SENP5 SENP7 SEPTIN10 SERPINB2 SETD2 SF3A3 SF3B5 SF3B6 SGCD SGSH SH2B3 SH3BP1 SH3KBP1 SHISA2 SIN3A SIPA1 SIPA1L3 SIRAL1 SIRT1 SKA3 SKI SLBP SLC16A7 SLC19A1 SLC25A19 SLC29A1 SLC35F3 SLC37A4 SLC5A6 SLC7A1 SLFN11 SLIRP SLTM SLU7 SLX9 SMAP2 SMARCB1 SMC3 SMC5 SMNDC1 SMS SMTN SMURF2 SMYD5 SNAP23 SNCA SNRNP27 SNRPA1 SNRPC SNRPD1 SNRPD2 SNRPF SNRPG SNTA1 SNUPN SNX10 SNX12 SNX15 SNX5 SOX10 SOX11 SOX9 SP140L SPAG5 SPAG7 SPAG8 SPANXA2 SPANXB1 SPART SPG7 SPHK1 SPIN1 SPOUT1 SPR SPTAN1 SPTLC2 SPTY2D1 SRA1 SRBD1 SRSF11 SRSF5 SS18 SSBP3 SSBP4 SSRP1 STAG1 STAP2 STARD13 STAT5B STK38 STK4 STMN1 STON2 STXBP6 SUCLA2 SUCLG2 SUMO3 SUOX SUPT16H SURF2 SUV39H1 SUZ12 SYDE1 SYNCRIP SYNE3 SYNM SYNPO TAB2 TACC3 TACO1 TADA1 TAF15 TAF7 TAF8 TATDN1 TBC1D16 TBC1D22B TBCA TBL3 TCEA1 TCF12 TCF20 TCF25 TDP1 TDRD3 TEAD1 TECPR1 TEKT4 TELO2 TERF2 TERF2IP TEX30 TFAM TFAP2A TFAP4 TFDP1 TFEB TGFBI THADA THAP12 THBS2 THOC1 THYN1 TIMM21 TINF2 TIPIN TJAP1 TK1 TKFC TLK1 TLN2 TMA16 TMEM123 TMEM171 TMEM68 TMPO TNC TNPO2 TNRC6A TOE1 TOMM34 TOMM6 TOP2A TOPORS TOR4A TP53 TP53I3 TPD52L2 TPM4 TPX2 TRAF4 TRAP1 TRAPPC10 TRIR TRMT1 TRMT10C TSR3 TTC16 TTC4 TTI1 TTL TTN TUBB6 TUBGCP2 TUBGCP5 TUBGCP6 TUT1 TWF2 TWSG1 TXNDC12 TYMS TYW3 U2AF1 U2SURP UAP1 UBA2 UBE2C UBE2G2 UBE2I UBE2S UBE3A UBIAD1 UBN1 UBR7 UGGT2 UGT8 UIMC1 ULBP3 UMPS UNC13B UNC13D UNG UPF3A UPRT UROD USF2 USP1 USP10 USP11 USP13 USP22 USP32 USP34 UTP11 UTP15 UTP18 UTP20 UTP3 UTP4 VASP VBP1 VEZF1 VGF VN1R5 VPS26B VRK1 VWA5A WBP4 WDFY3 WDR3 WDR36 WDR4 WDR43 WDR74 WDR76 WDR91 WIZ WNT10B WRNIP1 WWC1 XAB2 XAF1 XPO5 XPO7 XRCC5 XRCC6 YES1 YIPF3 YJU2B YME1L1 YWHAB ZBTB38 ZBTB44 ZBTB47 ZCCHC14 ZCCHC3 ZCCHC4 ZCCHC7 ZCCHC9 ZDHHC6 ZFAND2B ZFAND3 ZFAT ZFC3H1 ZFP64 ZFP91 ZGPAT ZHX3 ZKSCAN8 ZMAT2 ZMYM1 ZNF106 ZNF148 ZNF217 ZNF22 ZNF24 ZNF318 ZNF329 ZNF451 ZNF462 ZNF503 ZNF511 ZNF512 ZNF512B ZNF592 ZNF593 ZNF609 ZNF717 ZNF771 ZNF830 ZNHIT2 ZNHIT6 ZNRD2 ZSCAN26

Column: pone.0242384.s074.xlsx-S17-Lu-231-to-1oT-231_Up_DN-Gene_Symbol_1
Genes (1067): A1BG A2M AACS ABCB8 ABCC1 ABHD12 ABHD15 ABHD17C ABHD6 ABLIM1 ACAA1 ACBD3 ACBD5 ACBD6 ACLY ACSL3 ACSL4 ACSL5 ACSS2 ACSS3 ACTC1 ACVR1 ADAM10 ADAM8 AFAP1L2 AFP AGFG2 AGL AGPS AGTRAP AHNAK2 AHSG AIFM1 AIFM2 AJUBA AK4 AKAP17A AKR1B1 AKR1C3 AKT1S1 ALAS1 ALB ALDH2 ALDH3A2 ALDH6A1 ALDOA ALG13 ALKBH6 AMBRA1 AMT ANK2 ANKFY1 ANKIB1 ANKRD28 ANKRD52 ANO10 ANO6 ANTXR1 ANXA11 ANXA4 ANXA5 APAF1 APH1A APLP2 APOB APOE APOOL APP ARF4 ARFGEF3 ARFIP1 ARHGAP12 ARHGAP27 ARHGAP45 ARHGEF11 ARHGEF5 ARID1B ARL13B ARL6IP5 ARL8B ARMC9 ARMCX1 ARMCX3 ARPC1B ARPP19 ARRB2 ASAH1 ASB15 ASNS ATAD3B ATF1 ATG2A ATG7 ATP1B1 ATP2B1 ATP2B4 ATP2C1 ATP5F1C ATP5MC2 ATP6AP1 ATP6V1C1 ATP7A ATRN B4GALT3 B4GALT5 B4GALT7 BACE2 BAIAP2 BAIAP2L1 BAIAP2L2 BASP1 BCAP31 BCAR3 BCHE BCKDHA BCKDHB BIN1 BLOC1S3 BLVRB BNIP3 BOLA2 BORCS6 BPGM BRD9 BROX BSDC1 C19orf33 C1GALT1C1 C1orf52 C2CD5 C3 C4B C7orf25 CA13 CAAP1 CADPS2 CALCOCO1 CALCOCO2 CAMK2B CAMK2D CAP1 CAPG CAPN2 CAPZA2 CARMIL1 CARS2 CASP6 CASP7 CAV2 CBLB CCDC186 CCDC93 CCPG1 CD151 CD276 CD46 CD55 CD63 CD82 CDA CDC25B CDC34 CDC42BPA CDC50A CDCP1 CDH11 CDIPT CDR2 CDR2L CDS2 CDSN CEBPB CELF2 CEP152 CFAP100 CFAP46 CGAS CHCHD4 CHCHD6 CHD1L CHD2 CHKA CHM CHMP1A CHMP2B CHPF2 CHST11 CHURC1-FNTB CKAP4 CLCN2 CLCN5 CLCN7 CLDND1 CLEC3B CLIC6 CLIP2 CLN3 CLOCK CMAS COL12A1 COL4A2 COL5A1 COL6A1 COPA COPB2 COX18 CPD CPNE3 CPNE8 CPOX CPT1A CRAT CRIM1 CROCC CRTAP CRTC2 CRYZ CSDE1 CSF2RA CSGALNACT2 CST3 CTAG2 CTH CTPS2 CTSA CTSB CTSD CTSH CTSS CUL4B CYB5R1 CYB5R4 CYBA CYP51A1 CYTH3 DAAM1 DAD1 DAG1 DBI DCAF10 DCAF11 DCAF8 DDX60 DECR1 DENND1A DENND4C DERL1 DERL2 DGKD DGLUCY DHCR7 DHRS7 DIAPH2 DIP2C DKK1 DLX1 DMKN DNAJB12 DNAJB4 DNAJC10 DNAJC16 DNER DOCK11 DOCK9 DOLPP1 DPP9 DSG1 DSP DSTN DTNBP1 DTWD1 DTWD2 DUS2 DYNC1LI1 DYNLRB2 DYSF ECHDC1 EDIL3 EFNB1 EIF2AK3 EIF4EBP2 EIF4G3 EIF4H ELL2 ELOVL5 EMD ENAH ENDOG ENO1 ENO2 ENPP1 EPB41 EPC1 EPDR1 EPHB2 EPHB4 EPHX1 EPN2 EPS8 ERBB2 ERO1A ERO1B ESYT2 ETFA EXD2 EXOG EZR F11R F13A1 F2RL1 F3 FABP5 FADS2 FAH FAHD1 FAM114A1 FAM177A1 FAM219A FAS FBLN1 FBXO9 FCHSD1 FDPS FGD4 FHIT FKBP14 FLCN FLG2 FLNB FMNL2 FNDC3A FNDC3B FTH1 FYCO1 FYN FZD6 FZD8 G6PC3 G6PD GAA GAB1 GABARAPL1 GALM GALNT1 GALNT10 GALNT2 GALNT3 GALNT5 GBA1 GBP2 GC GCLM GDPGP1 GEMIN7 GEMIN8 GGT1 GHITM GLB1 GLMP GLT8D1 GMPPA GMPPB GNPDA1 GNPNAT1 GNS GOLGA3 GOLGA5 GOPC GORAB GPAT4 GPC1 GPR107 GPT2 GRAMD1A GRB10 GRN GSN GSR GSTCD GTF3C3 GTPBP6 GULP1 H2AC6 HACL1 HADH HCCS HDAC7 HEATR5A HEBP1 HEBP2 HERC5 HERC6 HERPUD1 HGF HIKESHI HINT3 HIP1 HIP1R HLA-A HLA-B HLA-C HLA-F HMGA2 HMGB3 HMGCL HMGCS1 HMGN3 HNRNPH2 HOXB7 HPS3 HS1BP3 HS6ST1 HSD17B11 HSD17B12 HSDL1 HSPA12A HSPA4L HSPA5 HSPB1 HSPB8 HSPE1 HSPH1 HTRA1 HUWE1 IBTK ICMT IDE IDH1 IDS IFI35 IFIH1 IFIT2 IFIT3 IFRD1 IFT27 IGF2R IGFBP5 IGFBP7 IKBIP IKBKG IMPA1 ING2 IQSEC2 IRAK1 IRAK2 IRGQ IRS1 IRS2 ISCA2 ISG15 ISG20 ITGB4 ITIH1 ITIH2 ITIH3 ITIH4 ITPA ITPR1 ITPRIPL2 JAG1 JAK1 JTB KAT2B KDELR1 KHNYN KIAA0319L KIAA0513 KIAA1217 KIAA2013 KIDINS220 KIF16B KIF1B KIF21A KIF2B KIFBP KIRREL1 KNG1 KPRP KRAS KRT1 KRT10 KRT18 KRT19 KRT2 KRT7 KRT77 KRT8 KRT80 KRT81 KYAT1 KYNU L3HYPDH LACTB LAMB1 LAMB3 LAMC1 LAMC2 LAMP1 LAMP2 LAMTOR3 LAMTOR5 LARS2 LDAF1 LDLR LDLRAP1 LEPROT LGALS3 LGALS3BP LGALS8 LGSN LIMS1 LIPA LITAF LIX1L LMAN2L LMBRD1 LMCD1 LMNA LNPK LPCAT1 LPCAT4 LPIN1 LPIN2 LRCH4 LRP1 LRP10 LRRC63 LRRC8A LRTM3 LSM11 LSS LTBP1 LTBR LTF LYPLAL1 LYSMD3 LYST LYZ M6PR MAF1 MAGED1 MAGED2 MAGI1 MAGT1 MAN2A1 MAN2A2 MANBAL MAOA MAP1B MAP2K2 MAP2K4 MAP3K1 MAP3K2 MAP4 MAP4K4 MAPKAPK2 MAPKAPK3 MAPRE3 MARCKS MARF1 MARS2 MAVS MBOAT2 MBP MDH2 ME1 ME2 MECR MED12L MELTF MET MFGE8 MFSD1 MFSD12 MFSD6 MGAT2 MGRN1 MGST3 MIA2 MICAL2 MID1 MIMS2 MINK1 MINPP1 MLPH MMP14 MMP24OS MON1B MOSPD1 MOSPD2 MPZL1 MROH1 MRS2 MSMO1 MSN MSRB2 MT-ND1 MTDH MTHFR MTR MVD MVK MVP MYDGF MYO6 MYOF MYORG NABP1 NADSYN1 NAGPA NARS1 NAT1 NBEAL2 NBR1 NCAM1 NCK2 NCKIPSD NCOA4 NCOA7 NCSTN NDFIP2 NDOR1 NDRG1 NDUFS7 NECAP2 NEMP1 NEU1 NFE2 NFRKB NGLY1 NHERF2 NIBAN1 NMI NMNAT1 NNMT NOLC1 NOS1AP NPC1 NPC2 NPEPPS NPTN NSDHL NT5C2 NT5DC1 NUCB2 NUDT9 NXN NYAP1 OAS1 OAS2 OASL OAT OCRL ODR4 OGA OGFRL1 OPHN1 OPTN ORC2 OS9 OSBPL5 OSMR OSTC OSTM1 OTUD5 OXR1 OXSM OXSR1 P2RX4 P3H1 P4HA1 P4HA2 PACC1 PAG1 PAGE5 PAPSS1 PARP12 PARP4 PARP8 PBDC1 PBXIP1 PC PCDH1 PCDHGC3 PCGF5 PCYT2 PDCD6IP PDE12 PDIA4 PDK1 PDLIM1 PDLIM4 PEPD PEX13 PEX3 PFKFB2 PFKFB4 PFKP PFN2 PGD PGK1 PGK2 PGM1 PGM2L1 PHKA1 PHKB PHYH PHYHD1 PI4K2A PIGG PIP4K2C PIP4P1 PIP5K1C PITPNA PJA1 PJA2 PKIG PLA2G4A PLAT PLCG2 PLEC PLEKHA3 PLEKHA5 PLEKHB2 PLEKHF1 PLEKHF2 PLEKHM2 PLG PLIN3 PLOD1 PLP2 PLPP3 PNKD PODXL PODXL2 POFUT2 POLR2H POMT1 PON2 POR PPA2 PPFIA3 PPFIBP1 PPHLN1 PPIC PPIP5K1 PPL PPOX PPP2R5B PRNP PRRC2C PRSS23 PRXL2A PSAP PSAT1 PTDSS1 PTGES3 PTGR1 PTPRJ PTPRK PTTG1IP PUDP PXDN PXK PXN PYGL PYM1 QRSL1 QSOX1 R3HCC1L RAB14 RAB3GAP2 RAB5A RAB5B RAB6A RAB7A RAB9A RABGAP1L RAET1G RALBP1 RALGPS2 RAPGEF1 RBKS RBM3 RBMS2 RBSN RCC1L RCN1 RECQL REEP3 REEP5 RGPD6 RHBDD2 RHEB RIGI RIN3 RIPK2 RLIG1 RNASET2 RNF146 RNF149 RNF167 RNPEP ROR1 RPUSD3 RRAGA RRAGC RRAS RRBP1 RTCA RTN4IP1 RUFY3 S100A10 S100A11 S100A4 S100A6 SAMD9 SAMD9L SARAF SCAMP4 SCARB1 SCARB2 SCD SCP2 SDC2 SDC4 SDCBP SDF2L1 SEC13 SEC16A SEC22B SECISBP2L SEL1L SERGEF SERINC1 SERINC3 SERINC5 SERPINB1 SERPINB9 SERPINC1 SERPIND1 SERPINE1 SF1 SFT2D2 SGCE SGMS2 SH2D4A SH3BGRL SH3BP5 SHARPIN SHC1 SHTN1 SIRT2 SLC11A2 SLC12A9 SLC15A4 SLC16A3 SLC17A5 SLC20A1 SLC23A2 SLC25A13 SLC25A5 SLC25A6 SLC26A6 SLC2A1 SLC2A13 SLC2A14 SLC30A1 SLC30A5 SLC35C1 SLC35E3 SLC35F6 SLC38A1 SLC38A2 SLC39A10 SLC39A8 SLC3A2 SLC48A1 SLC4A2 SLC52A2 SLC6A6 SLC7A11 SLC7A5 SLK SMCR8 SMPDL3A SND1 SNRNP35 SNTB1 SNX11 SNX27 SNX3 SNX9 SOAT1 SOD2 SORBS2 SPAG9 SPATS2L SPG11 SPINT2 SQLE SQOR SQSTM1 SRGAP2 SRPX SRXN1 SS18L1 SSH1 SSH3 SSR3 ST3GAL6 ST6GAL1 STAM2 STAT2 STAT6 STBD1 STK39 STRIP2 STT3B STX4 SUCO SURF1 SYNJ2 SYPL1 TACC2 TAX1BP1 TBC1D2 TBC1D8 TBC1D8B TBL2 TCAF2 TCEAL4 TCOF1 TDRD6 TEPSIN TES TEX264 TF TFCP2 TFPI TGFA THEMIS2 TIMP1 TIMP2 TIMP3 TK2 TKT TM7SF3 TM9SF4 TMCO1 TMED9 TMEM106B TMEM115 TMEM131 TMEM134 TMEM135 TMEM160 TMEM164 TMEM165 TMEM167A TMEM259 TMEM263 TMEM33 TMEM38B TMEM41B TMEM43 TMEM51 TMEM59 TMEM87B TMEM9 TMEM9B TMF1 TMSB4X TMTC3 TNFAIP2 TNFAIP8L2-SCNM1 TNFRSF19 TNIK TNIP1 TNS3 TOLLIP TOM1 TPBG TPCN1 TPD52 TPD52L1 TPI1 TPRG1L TPST2 TRMT10A TRMT1L TSC22D1 TSFM TSPAN3 TSPAN31 TSPAN6 TSPAN8 TST TUBB3 TXN2 TXNIP TXNRD1 UAP1L1 UBA7 UBE2A UBE2D1 UBE2E2 UBE2H UBE2L6 UBE2Q1 UBN2 UBQLN2 UBXN4 UFL1 UGDH UNC119 UNCX UPF3B UPP1 UQCR10 UROS USO1 UXS1 VAC14 VAMP7 VANGL1 VAT1 VAV2 VCL VKORC1L1 VLDLR VPS18 VPS35L VPS39 VPS41 VPS50 VPS53 VSIR VTN WARS1 WASHC2A WASHC3 WBP2 WDR19 WDR44 WDR45 WDR48 WDSUB1 WIPF2 WIPI1 WLS WWP1 XIAP XPNPEP1 XPO6 XYLB YIPF5 YIPF6 ZBTB10 ZBTB4 ZC2HC1A ZC3HAV1 ZDHHC3 ZFAND1 ZFP36L1 ZFYVE1 ZFYVE21

Column: pone.0242384.s067.xlsx-S10-Sp-435-to-1oT_Up_DN-Gene_Symbol
Caption: Comprehensive information for transcriptomics across all metastatic cell lines including linear fold changes relative to the primary tumors.(XLSX)  Click here for additional data file
Genes (1097): A2M AARD AASS ABAT ABCA13 ABCA3 ABCA8 ABCB5 ABCG2 ABHD14A-ACY1 ABLIM2 ACAD10 ACADSB ACAT2 ACSM3 ACTA1 ACTA2 ADAM11 ADARB2 ADCY2 ADCY5 ADGRA2 ADGRB3 ADGRE1 ADGRL2 ADIRF ADO ADPRH ADRA1A ADSS1 AFF2 AFMID AGAP2 AGBL2 AGMO AGT AIG1 AK3 AK5 AK7 AK9 AKAP6 AKT3 ALCAM ALDH1A1 ALDH1A2 ALDH2 ALDH6A1 ALG5 ALK ALKBH3 ALKBH7 ALOXE3 ALPK3 AMBN AMD1 AMER1 AMN1 AMPH ANGPTL1 ANK2 ANKLE1 ANKRD24 ANKRD62 ANTXR1 AOC3 AP1S2 APBA1 APC2 APOD AR ARHGAP15 ARHGAP24 ARHGAP6 ARHGDIB ARHGEF3 ARL4A ARMC12 ARMCX5-GPRASP2 ART3 ASB4 ATAD3C ATF3 ATP1A2 ATP2A1 ATP6V1E2 ATP8A1 ATP8A2 AVIL B3GALT6 B3GNT2 BACE1 BBC3 BBOF1 BBS10 BCAM BCAS3 BCDIN3D BCHE BCL2A1 BCL2L11 BCL3 BDH2 BEND3 BEND7 BFSP1 BIRC3 BORCS8-MEF2B BTG2 C10orf71 C11orf91 C1QL1 C1QL4 C2 C3 C4A C5 C6orf120 C8orf44-SGK3 CA8 CAB39L CABLES1 CACHD1 CACNA1D CACNA1I CACNB4 CACNG8 CADPS2 CALML4 CAPN3 CARF CARNMT1 CASP4 CASQ2 CATSPERE CC2D2A CCDC121 CCDC122 CCDC191 CCDC87 CCDC91 CCDC92 CCNB1IP1 CCNB3 CCT6B CD101 CD200 CD209 CD22 CD302 CD37 CD83 CDC42EP1 CDC42EP5 CDC7 CDH12 CDK18 CDK20 CDKL1 CDKL3 CDNF CEACAM1 CEBPD CELSR1 CERS1 CFAP126 CFAP298-TCP10L CFAP61 CHAC1 CHCHD6 CHL1 CHN2 CHRM1 CHRM2 CHST11 CHST7 CIB2 CIPC CITED1 CITED2 CKM CLCN6 CLCN7 CLYBL CMTM7 CNBP CNKSR2 CNTFR CNTNAP3 CNTNAP3B COL25A1 COL4A5 COL9A1 COMMD3-BMI1 COMMD6 CORO2B COX6A2 COX6B2 CPB2 CPEB2 CPM CPQ CRACR2A CRYAB CRYM CSF2RA CSRNP3 CST1 CT45A1 CT45A9 CTAG1A CTSO CTSV CTXND1 CXCL10 CXCL8 CXXC4 CXorf51A CXorf51B CYB5R2 CYBRD1 CYP17A1 CYP27A1 CYP2S1 CYP2U1 CYP4V2 CYP51A1 CZIB DARS2 DBNDD1 DCAF4 DCT DDHD2 DDX17 DEAF1 DENND2B DENND2D DENND5B DEPTOR DES DHCR7 DHFR2 DHRS2 DHRS4 DHRS4L2 DISP3 DLEU7 DLG2 DLGAP1 DMAC2L DMKN DNAH1 DNAH10 DNAH3 DNAJA4 DNAJC1 DOCK2 DPH5 DPH6 DPPA2 DPPA4 DPYSL3 DRAM1 DRAM2 DSEL DTX4 DUSP8 DUXA EBF3 EBI3 EBLN1 EBPL ECI1 EDA EDA2R EDNRB EEF1A2 EEF1AKMT3 EEIG1 EIF1B EIF5A2 ELAVL2 ELAVL4 ELF1 ELFN1 EMILIN1 ENDOU ENDOV ENHO ENPP1 ENPP2 ENPP3 ENTHD1 ENTREP2 EPC2 EPCAM EPHX1 EPM2A EPS15 ERBB4 ERV3-1-ZNF117 ERVW-1 ETFRF1 ETNK2 EVL EXD3 EXTL1 EYA1 F10 F5 FABP7 FADS2 FAHD2A FAHD2B FAM107B FAM117A FAM124A FAM13C FAM151B FAM167B FAM174B FAM180B FAM185A FAM222A FAM227B FAM228B FAM229B FAM53A FAM78B FAM81A FAM90A26 FAT3 FBLN5 FBLN7 FBXL13 FBXL2 FBXO39 FBXW8 FCGR2A FCGRT FCRLA FFAR2 FGD3 FGF11 FGF13 FHIP1A FHIT FHL1 FKBP7 FLNC FMC1 FMO2 FMO3 FMO4 FNDC8 FNTA FOLH1 FOXO4 FPGT-TNNI3K FRAT1 FRS3 FRY FSTL1 FTCD FXN FXYD1 FXYD3 FZD1 FZD6 GAA GABRA3 GABRG2 GADD45B GAGE2C GALNT3 GARNL3 GATC GATM GBP2 GBP4 GBP5 GCSAML GDF1 GDF15 GDPD1 GDPD5 GDPGP1 GEMIN8 GET1-SH3BGR GFI1B GGPS1 GK GLIPR1L2 GLMN GLUD2 GLYAT GNG7 GNRHR GOLGA6L1 GP6 GPC4 GPD1 GPD1L GPM6B GPR155 GPR35 GPR37L1 GPR63 GPR85 GPX3 GRAP2 GRB14 GRK3 GTF2IRD2B GYG2 GYPC H1-2 H2AC25 H2BC12 H2BC21 H2BW2 H3-7 H3C10 H4C11 H6PD HAPLN1 HAS2 HDHD2 HELQ HEPH HERPUD2 HESX1 HEY2 HIBADH HIBCH HIC1 HIPK3 HMGCL HMGCS1 HOMEZ HORMAD1 HOXB8 HOXD10 HOXD13 HOXD8 HPS5 HRC HSD17B6 HSF2BP HSPA12A HSPA2 HSPA6 HSPB2 HSPB6 HSPB7 HTD2 HTR1F HTR2C HUS1B HYKK ICA1 ICAM1 IDI1 IFI16 IFI44L IFIH1 IFIT3 IFITM1 IFITM10 IFITM3 IFT27 IFT81 IFTAP IGF2 IGSF11 IL12RB2 IL15RA IL18R1 IL23R IL32 IL4I1 IMPACT INSIG1 IQCH IRAK2 IRS1 ITGA4 ITGAM ITGBL1 ITIH6 ITPKA ITPRIPL2 JMJD4 JMJD7-PLA2G4B JPH4 JUN JUND KANK3 KATNAL2 KAZN KCNAB1 KCNC3 KCNE1 KCNG1 KCNK2 KCNN2 KCNQ4 KCTD14 KEL KLF15 KLF3 KLF8 KLF9 KLHDC1 KLHL13 KLHL41 KLHL6 KLRC3 KLRC4-KLRK1 KLRG1 KMO KNOP1 KRCC1 KRTAP19-1 KYAT3 L3MBTL4 LAMA2 LAMA4 LAMA5 LBX1 LDB2 LDB3 LDLRAD3 LENG9 LGI3 LIAS LIMCH1 LIMK2 LINC02210-CRHR1 LMTK1 LMTK3 LNP1 LOC102723475 LONRF1 LPAR1 LPIN1 LRATD2 LRG1 LRP2 LRP4 LRRTM4 LSAMP LSP1 LUM LY75 LYRM1 LYRM4 LYRM9 MACROD2 MAFB MAGEA2 MAGEB17 MAGEB2 MAGEC1 MAGEC2 MAGEE2 MAGI2 MAN2B1 MAPK10 MAPT MARCKS MARVELD1 MAT2A MB MBP MED9 MEF2A MEI4 MERTK MEX3A MFAP3L MGAT3 MIMS2 MISO1 MMAA MMAB MMP15 MN1 MOB3B MOG MPLKIP MPST MR1 MREG MRO MSMO1 MSR1 MSRB2 MTTP MTURN MUC15 MUC20 MUC5B MX1 MYADML2 MYBPC1 MYEF2 MYH1 MYH13 MYH2 MYH7 MYH7B MYL1 MYL11 MYL2 MYO16 MYO1D MYO1F MYO5C MYOM1 MYOZ1 NAALADL2 NAB1 NABP1 NAMPT NARS2 NAT16 NAV3 NBL1 NCR3LG1 NEB NEDD4L NEDD8-MDP1 NEXN NFE2L3 NFIA NFKBIA NFKBIE NFKBIL1 NHLH1 NHLRC3 NIFK NIPSNAP2 NLGN4X NLRP11 NMRK2 NNMT NOP53 NOS3 NPAS3 NR1H3 NR4A3 NRAP NRCAM NT5C2 NT5M NTN4 NUDT17 NUDT4 NUDT4B NUPR1 NUTM2A OBSCN OC90 OLFM2 OLFML2B OOEP OPN3 OR2A1 OR2C3 OR51B4 OR7A5 OTUB2 P2RX7 PADI2 PARD3B PBX1 PCDH10 PCDH15 PCDH17 PCDH18 PCDHGA10 PCDHGA3 PCDHGA6 PCDHGB6 PCDHGB7 PCSK9 PDCD2L PDE1A PDE3B PDE7B PDK4 PDPN PELI2 PER2 PER3 PFKFB2 PFN4 PHLPP1 PHOSPHO2-KLHL23 PI15 PIK3IP1 PIPOX PIR PIWIL1 PLA2G4C PLEKHA5 PLEKHB1 PLGLB2 PLIN4 PLK5 PLLP PLP1 PLSCR4 PLXND1 PMEL PMP2 PNCK PODNL1 POLR1H POMK POU5F1B POU6F1 PPARGC1A PPFIA2 PPFIBP2 PPM1J PPP1R10 PPP1R15B PPP2R2B PRDM12 PRDM16 PRDM7 PRDX1 PRELP PRG2 PRICKLE1 PRIMA1 PRLR PROM1 PROS1 PRR36 PRR5 PRRT1 PRSS27 PSCA PTGDR2 PTP4A3 PTPRD PTPRG PTPRZ1 PUS7 PYGM PYGO1 PYROXD2 QDPR QRFPR QRICH2 R3HCC1L RAB11FIP2 RAB33A RAB38 RABL2A RAD9B RALGPS1 RAP2B RAPGEF4 RASA4 RASL11A RASSF2 RAVER2 RBAK-RBAKDN RBM12 RBMS3 RBPMS2 RCAN1 RCBTB2 RCOR2 RDH10 RDX REC8 REL RELB REPS2 RFPL4A RFTN2 RFXAP RGPD3 RGPD6 RGS9 RHBDF2 RHOBTB1 RHOJ RHOQ RIN2 RIOX2 RIPOR2 RLBP1 RMDN1 RND1 RNF125 RNF144B RNF146 RNF152 RNF175 RNF39 RNLS ROPN1B ROR1 RPL34 RPL36A RRAGB RXYLT1 RYR1 SAA1 SAA2 SAMD11 SAMD13 SAMD5 SAMD9 SAT1 SAYSD1 SBK1 SC5D SCARF2 SCHIP1 SCN1B SCN4B SCNN1A SCUBE2 SDCBP SDCBP2 SDHAF4 SELENOP SEMA3F SEMA6D SEMA7A SERF1B SERGEF SERINC2 SERPINA3 SERPINF1 SERPING1 SETMAR SH3BGR SH3YL1 SHANK1 SHISA2 SHROOM2 SIAE SIRAL2 SKOR1 SLC13A3 SLC16A2 SLC18A1 SLC24A5 SLC25A53 SLC29A4 SLC2A4 SLC35F3 SLC35G1 SLC38A5 SLC39A10 SLC44A3 SLC5A4 SLC5A9 SLC67A2 SLC6A15 SLC7A2 SLC7A8 SLC9A9 SLC9B1 SLC9B2 SLCO5A1 SLITRK4 SLITRK5 SLN SMIM1 SMIM10 SMIM31 SMIM8 SMPDL3A SNRK SNTG1 SNX16 SNX32 SOD2 SORCS1 SORCS3 SORL1 SOX10 SOX4 SOX7 SPMIP5 SQLE SRD5A2 SRGN SRSF8 SSC4D SSPN ST20-MTHFS ST6GALNAC2 ST7L ST8SIA6 STAP2 STAT4 STAT5A STK32A SUGCT SULT2B1 SWAP70 SYDE2 SYNGR1 SYNPO2 SYT3 TAF12 TAF4B TAPBP TARS3 TAS1R3 TATDN1 TATDN3 TBC1D7 TBC1D7-LOC100130357 TBKBP1 TCEA2 TEF TENM2 TFAP2A TGDS TGIF2 TGM5 THNSL1 THSD7B TIFA TJP3 TKT TLL2 TLR5 TMC6 TMC8 TMCC3 TMEM117 TMEM132B TMEM135 TMEM150A TMEM176B TMEM178A TMEM185A TMEM192 TMEM217 TMEM220 TMEM225B TMEM53 TMEM80 TMEM87A TMEM91 TMPRSS15 TMPRSS9 TMT1A TMTC4 TNFRSF10C TNFSF13B TNNC1 TNNC2 TNNI1 TNNI2 TNNT3 TOB1 TOP1MT TP53INP2 TP53TG3D TP63 TPTEP2-CSNK1E TRDN TRIM13 TRIM48 TRIM49D1 TRIM51 TRMT10A TRMT9B TRPC1 TRPM1 TRPV5 TSC22D3 TSHR TSHZ3 TSLP TSNARE1 TSPAN10 TSPAN12 TSPAN15 TSPAN5 TSPAN7 TSPEAR TSTD3P TTC7B TTLL1 TTN TTPA TUBA8 TUBB2B TUBB8B TUBD1 TYR TYRP1 UBAP1L UBE3D UBIAD1 UBL3 UNC5C UNC5D URGCP-MRPS24 USP17L11 USP25 UTP23 VAMP2 VAMP7 VCF2 VCX VCX2 VCX3A VEGFD VEPH1 VPS36 VXN WARS2 WAS WASF3 WDPCP WDR31 WDR35 WNT7B WTAP XG YBX3 YPEL1 ZAP70 ZBED1 ZBTB33 ZC3H12B ZC3H12C ZC4H2 ZDHHC15 ZFHX3 ZHX1-C8orf76 ZHX2 ZMYND15 ZNF100 ZNF106 ZNF114 ZNF134 ZNF140 ZNF155 ZNF16 ZNF174 ZNF197 ZNF22 ZNF25 ZNF26 ZNF333 ZNF358 ZNF383 ZNF416 ZNF417 ZNF425 ZNF470 ZNF486 ZNF493 ZNF506 ZNF518B ZNF528 ZNF536 ZNF550 ZNF551 ZNF565 ZNF567 ZNF573 ZNF586 ZNF629 ZNF658 ZNF675 ZNF680 ZNF71 ZNF713 ZNF765-ZNF761 ZNF776 ZNF799 ZNF80 ZNF836 ZNF845 ZNF850 ZNF862 ZNF91 ZP3 ZSCAN31 ZSCAN32
